Paper: PMC9460622
Gene lists read by software from the paper's tables and supplementary files (Rummagene). Names were converted to human gene symbols, whatever the organism studied; row order is not kept.

Column: nutrients-14-03586.nxml--Symbol
Caption: (Table 7). Five of these genes were a part of the interleukin signaling pathway (**Table 8**)  Differential expression based on fold change of 5 transcripts annotated to genes that are involved the interleukin signalling pathway (Low magnesium condition)RPS6KA2PDPK1BRAFNRASIL4
Genes (19): ARHGDIA ARSD ATF6B CHD9 CTDSPL2 DAB2 ERGIC1 FUS HOXB8 MDM2 NPIPB3 PGGT1B RBBP4 RBBP9 RBM5 RNF6 SRSF11 UGGT2 ZNF224

Column: nutrients-14-03586.nxml--Gene_Symbol
Genes (5): BRAF IL4 NRAS PDPK1 RPS6KA2
